Paper: PMC4012261
Source: Rummagene, which extracts columns of genes from supplementary tables. Genes are given as human symbols even where the study used another organism, and not in the table's order.

Column: cjc-30-01-027.nxml--Symbol
Caption: factors had an enriched binding motif in more than 30% of the resampled sets (**Table 1**)  Summary of top master regulators and their genomic neighborhoodsSRFNKX2-5CCDC6LEF1VDRZNF350TRIM63MAFMYC
Genes (9): CCDC6, LEF1, MAF, MYC, NKX2-5, SRF, TRIM63, VDR, ZNF350
